Paper: PMC5422047
Gene lists read by software from the paper's tables and supplementary files (Rummagene). Names were converted to human gene symbols, whatever the organism studied; row order is not kept.

Column: sensors-17-00774.nxml--Unnamed_4
Caption: **Table 2**  The feature rankings obtained from Relief-F on Dataset 1 (DS1)9F8F2F1F10F7F11
Genes (6): F10, F11, F12, F2, F7, F9

Column: sensors-17-00774.nxml--Unnamed_8
Caption: **Table 2**  The feature rankings obtained from Relief-F on Dataset 1 (DS1)9F8F2F1F10F7F11
Genes (5): F10, F11, F2, F7, F8
